Paper: PMC12245449 (part 3 of 4)
Gene lists read by software from the paper's tables and supplementary files (Rummagene). Names were converted to human gene symbols, whatever the organism studied; row order is not kept.

Column: mmc7.xlsx-A_Differentiation_and_stemness-Genes_involved_in_calculating_the_melanocyte_differentiation_and_stemness_scores_in_mMel_Related_to_Figure_S4A
Genes (147): NCOR1 ZNF428 RPRD2 TRNAU1AP CREBBP HDAC4 SLC12A9 BLOC1S3 ARL8B TMEM163 GANAB DHX29 PSENEN MSMO1 WDFY1 CANX AP3B1 SLC45A2 CTDSPL2 HPS3 BLOC1S6 SAR1A SRSF5 HDAC3 ZC3H4 COMMD4 TMED10 CHD8 INTS6 SPTSSA EP300 SLC31A1 CUL5 OCA2 CLN3 MNT VPS54 ACTR3 VPS18 CDC50A VPS26A HAUS3 VPS29 COMMD5 BAMBI LZIC QKI SEC31A SIRT6 SLC33A1 RAB14 SLC24A5 SLC24A4 AP1M1 AMBRA1 CCZ1B BACE2 DNAJC13 RB1 INTS8 ARPC4 CSK FRYL SPTLC2 SLAIN1 DEGS1 CCDC93 MTMR6 FIG4 DCT GPS2 BLOC1S5 WDR81 CCNK RBM5 SLC26A6 SAFB CMTR2 DEK CDK12 USF2 AP1G1 CCDC22 ARPC4-TTLL3 TBC1D5 WDR91 VPS39 DYRK1A ANKRD27 ACTR2 HPS6 PDCD10 COMMD2 AP3D1 B4GALT1 SPCS3 HPS1 COMMD8 HNRNPA2B1 RAB9A TMEM9B SIAH1 RBBP6 ASCC2 ATP6V0A2 GPR143 SNX13 HSPA5 ALKBH8 NF2 RAB7A VPS35 HPS4 HPS5 KLF6 ASCC3 RAB21 MTMR9 TRAPPC13 DTNBP1 KHDRBS1 TBL1XR1 SCAF4 ZBTB1 TAOK1 RAB27A ARPC3 IRF2BP2 SRSF3 DGKD SMG7 TMED2 SHISA4 CD72 VPS41 HSPA13 COMMD3-BMI1 BLOC1S2 LYST TYR COMMD3 BNC2 COMMD10 SPCS2 HNRNPR F8A3 SLC17A5

Column: mmc7.xlsx-A_Differentiation_and_stemness-Unnamed_1
Genes (79): SOX11 COL1A1 PRRX1 THY1 FOSB PDCD4 COL5A1 MAL ADAMTS9 CRABP1 S100B COL6A3 TULP4 LIMS2 CXCL14 COL1A2 LYPD1 IGFBP5 COL6A2 TWIST1 PDLIM3 RTTN MEST CRABP2 CEP170 PTH1R CCND2 ID3 RBMS3 TPM4 JUNB PLAT IGFBP3 CCND1 VCAN DNMT3A NRP1 BASP1 CTSK CRMP1 TCF4 COL5A2 GPC3 MYO1B MYC EGR1 AXL RAP2B RPS16 IER2 PDGFRA RUNX1T1 COL6A1 TNFRSF14 LUM OLFML3 SPRED1 DCN PXDN SERPINH1 CD248 MCAM MFAP2 SERPINF1 FLRT2 EDNRA CDH11 TMEM119 FGFR1 MMP2 NREP DUSP1 FBN1 ZNF106 FOS COL3A1 ROBO1 PCDH18 COL12A1

Column: mmc7.xlsx-B_stage_related_gene-Expression_of_hMel_developmental_stage-related_genes_in_mMel_Related_to_Figure_S4B
Genes (116): PLAT CAPG CLU COL5A2 RPS16 TCF4 CD9 IER2 FOS PXDN SERPINH1 AHNAK PDGFRA LGI3 LGALS3 ADAMTS9 DCN RUNX1T1 HERC2 CYB561A3 FOSB CST3 CEP170 ROBO1 TPPP3 NREP AXL HLA-E MAL B2M TYR RBMS3 MEST PCDH18 CRMP1 MMP2 TMEM59 PDCD4 RAP2B CCND2 MFAP2 PDLIM3 IGFBP5 OCA2 CRABP2 OLFML3 GPR155 TMEM119 TNFRSF14 SPRED1 LYPD1 COL1A2 TWIST1 BASP1 GPC3 CXCL14 CEP72 NRP1 MYC SERPINF1 PRELP COL12A1 VCAN DUSP1 PRRX1 CCND1 S100A6 S100B TULP4 COL5A1 COL3A1 THY1 NDRG2 APOD TGFBI MFAP4 PTH1R LUM AHNAK2 RTTN CD248 COL6A3 TSC22D3 IGFBP3 CTSK FBN1 CD59 CDH11 OSR2 DNMT3A ADCY2 TPM4 EGR1 RAMP1 MYO1B FLRT2 FGFR1 COL6A2 GPX1 CRABP1 GNAL CYGB SOX11 LIMS2 FXYD3 GNG11 COL1A1 MCAM ZNF106 ATP1B1 COL6A1 EDNRA MFSD12 SLC1A4 ID3 JUNB

Column: mmc7.xlsx-C_undiff_and_diff-Expression_of_melanocyte-related_genes_in_undifferentiated_and_differentiated_melanocytes_across_iMel_mMel_and_hMel_Related_to_Figure_S4D
Genes (131): OPN3 PMEL SNAPIN HPS5 CDH3 SOX10 BBS2 PPOX MYSM1 HMBS BACE2 TRPC1 DCTN2 ABCB7 TMEM14A VPS33A SRRD AP3B1 BBS5 VPS33B CD63 RAB11B RAB27A SZT2 RAB11A SLC24A5 RAB29 LYST SLC7A11 EDNRA MEF2C TSPO FXN KITLG DCTN1 MYO7A PGRMC1 NFE2L1 FIG4 ATP6AP2 UROS MREG RAB1A ATRN CTNS HPS6 BLOC1S2 GNA11 EDNRB DTNBP1 BLOC1S6 ABCB6 SLC25A39 ANKRD27 BBS7 BLOC1S3 KIT BAX RAB38 GPR143 ADAMTSL4 DCT CITED1 MFSD12 AP1S1 MYO5A BLOC1S1 PIKFYVE GIPC1 SNAI2 AP1B1 AP1S3 ALAD USP13 ABCB10 MLPH SHROOM2 TRAPPC6A NF1 KIF13A MC1R FECH UROD AP3M1 BCL2 BBS4 AP3D1 RAPGEF2 TBX2 ARCN1 EDA HPS3 TYR MKKS AP1G1 COX10 AP3S2 FLVCR1 ZEB2 GLI3 TMEM14C ADAMTS9 POMC AP1S2 IREB2 HPS4 AP1M1 CPOX APPL1 MITF SLC25A38 SLC11A2 COX15 IBA57 OCA2 RAB17 ENPP1 WNT5A SOD2 VANGL1 BLOC1S4 SLC6A9 HPS1 TYRP1 BCL2L11 ALAS1 BLOC1S5 ATP7A SHROOM3 SLC45A2 AP3S1

Column: mmc7.xlsx-D_Venn_diagrams-Genes_involved_in_the_Venn_diagrams_of_undifferentiated_and_differentiated_melanocytes_across_iMel_mMel_and_hMel_Related_to_Figure_S4E
Genes (679): GLRX GAS6 UFM1 RND3 ST13 TENM3 IGFBPL1 FAM171B AFF3 KIF1B TES SYT11 BOC FNDC3B IER3 TTC3 RAB31 TDG NOTCH3 GFRA1 CCDC160 STC1 SNRPN OSMR UBE2E3 MAML2 MYO6 COL4A1 KDM1A FAT1 ARGLU1 RGS9 NR2F2 ATF7IP FAM229B KCNMB4 ZNF503 GPC1 IMMP1L RBP1 ITM2C SOCS1 DPYSL3 CTNNB1 ABCA1 CD248 TUBA1A TCEA2 SLC20A2 ZFHX4 MMD WSB1 ANXA1 NUCKS1 APP SRP14 PDGFC LRRC17 APLP1 AGO3 MYL9 HTRA1 PTMS MMP2 REEP2 COX20 AP2M1 OLFM2 PCSK1N TMEM119 PJA2 PPP3CA SVBP ITM2B UQCRQ PDLIM7 CALD1 PMAIP1 PEG10 CAPRIN1 TMEFF1 FN1 TCF12 PRRC2B PRSS23 LIFR NIPSNAP1 EIF4G2 PTK7 TAGLN EDNRA ISG15 CUTA PFN2 TPBG SRRM1 C1orf56 NSA2 CFDP1 SYNC PTN OSTC DST FRMD4A EGFR IDS NME7 IGFBP5 ZNF608 FAM171A1 FBLN2 KPNA3 MYL6B CHN1 SPOCK1 BEX1 RNF152 NFIA ADAMTS12 SARNP CIRBP CHD9 KRT8 IFITM1 KRT18 RTF1 LAMA5 CSNK1A1 HES1 FNBP1L PTPRD NDUFA3 RGS5 ZNF292 CLU SRSF6 AMOTL2 SPARC IFT25 SDC3 WTAP ANTXR1 TCF7L2 SDC2 ALPK2 TNFRSF10B CD24 SOX11 AGO1 RHOU ZFP36L1 RPL34 MAP1B CDC42EP5 RBBP4 CDKN1A COL5A2 PSENEN RCN2 NT5E KMT2A SEC61G F2R TUBB SLC22A17 KCTD12 IER5 ID3 IFRD1 PIK3R3 RCN1 APOC1 PPP1CB NTM IGFBP2 CCND2 SOX4 ECE1 IGF2BP1 DYNLT3 JUND SHOC2 CXADR RPS28 HMGA2 PAM GLIS3 FZD2 PFDN4 KCNMA1 E2F7 TMOD3 C12orf75 PPP6R2 CRIM1 CDH11 PLCG2 TMEM258 FGFR1 ELK3 DPM3 MACF1 APCDD1 DSTN CTBP1 FOSL2 MYL6 RARRES2 RPS26 TJP1 STC2 TIMM8B COL4A2 UQCR11 SKIL SMAD7 SPRY1 ACTN4 P4HA1 TP53 ARHGAP28 TPM2 DYNC1I2 RPL36A HNRNPA0 MAPK6 CMIP NXN PLOD2 IGF1R CAPZA1 EIF1B GOLIM4 TUBB2A GADD45A TMA7 TWIST1 MSX2 ESF1 UBXN4 PDLIM1 CXXC5 MEF2A MAGED1 RPL39 TP53INP1 DHX40 VMP1 INTU EXT1 IFT57 CPD CRABP2 MAP9 PHACTR4 SERPINH1 TOP2B RAB3B WASF1 ARHGAP29 SLC16A2 ITGB1 PET100 FAM114A1 KLF7 STMN2 PHPT1 IGF2BP2 ZEB1 ERH MAP2 NDUFB4 MFAP2 CYP1B1 TAGLN3 MYOF BASP1 UCHL1 KANSL1 PCMTD1 ENY2 SEC22B FAM110B COL1A1 FBN2 BLOC1S1 AHDC1 TBCA GLIPR2 AP2B1 CPXM1 SSBP2 ZBTB20 HSPA13 CNN2 HIPK2 MDK CNN3 RBPJ PLD3 CKAP4 KNOP1 S1PR3 C18orf32 DPYSL2 IRS1 FBN1 CDH2 IGDCC4 NPEPPS RHOBTB3 DCBLD2 CCDC80 FRZB GXYLT2 TBL1XR1 TGFB1 COX6C SCOC NCAM1 COTL1 SEC31A TM4SF1 RBMX COL18A1 COL12A1 TIMP1 INAFM1 KHDRBS3 GLI3 C6orf62 NDRG4 GAS1 CDC42 APLP2 PUM1 DACH1 PGD TCF4 GPC4 SH3BP4 COL6A3 MSMO1 PCM1 PFDN1 HP1BP3 TRIM24 CDC42EP3 COLEC12 TGFBR1 IRX2 ABI2 COX7C PPDPF MALT1 RNMT RPS27 ZNF711 PRDX2 MEST NREP MRPL33 TNC EPHA2 KHDRBS1 FAM107B NRIP1 VCL ODC1 TPM4 BCL11A ARF4 ACTB SMURF2 METAP2 USP3 CITED2 VAMP5 UBA6 UGP2 IER2 TMSB10 COPB1 ZYX NPTN PDIA4 FOXP1 ITSN1 MAF NEXN CTTNBP2NL TAB2 BTF3L4 IGF2BP3 GPX8 PKIA TP53BP1 BAALC PPIC FSTL1 SMAD5 SNRPF FZD6 SEMA5A CSDE1 SERINC2 RPS24 MORF4L1 ARL4C MSI1 LARP6 RUFY3 DEK MYADM MAN2A1 PGRMC1 AKIRIN2 COL3A1 SFRP1 DNAJB6 DBN1 IRF2BPL EPM2AIP1 NRP1 UQCR10 PSMA4 DSE YWHAG TMEM47 TMEM263 COX16 NMT1 HIF1A TGFB2 MIDN COL5A1 WLS RRM2B KIF21A N4BP2L2 TNRC6B GDI1 FJX1 ADGRL2 LOXL2 FSCN1 SKIDA1 RPL38 CALM2 SERPING1 ADM S100A16 MEIS2 TUBB2B TRA2A CETN2 RBMS3 PON2 PNISR RUNX1T1 AXL SLC8A1 MLLT11 MRPL52 RPS27L CAMK2N1 RIN2 PHF3 C12orf57 DSP RPL24 FHL1 C1orf54 OLFML3 S100A13 SSBP3 ZNF423 PIN4 NETO2 GPBP1 ATP1B1 DDAH2 TATDN1 RPL31 CKB ERRFI1 WDR45B WNT5A THY1 HMGCS1 DRAP1 SMARCA1 SERPINE1 ZNF462 PELI1 RPS21 SLC2A1 KAT6B PBX1 ZFHX3 DDX6 AGTPBP1 RPL37 CSTF3 PTBP2 ANP32E MTHFD2L BMP4 SEMA3A MSX1 MDM4 POLR2I SKA2 CTHRC1 CBX1 THBS1 LUC7L3 CDH6 TSC22D2 CSRNP3 KLHL23 CDK6 SRP9 IST1 PAFAH1B3 STMN1 BMP7 CTXN1 ATP2B1 CDC50A PLAU EIF2S2 KIF5C SFXN1 AXIN2 ABLIM1 GTF2I ARMCX2 IGFBP7 LRP1 PCDH9 HCFC1R1 BCAR1 MAP1A TUSC3 DAP DDR1 LRRN1 GNAI2 PRRX1 CHD7 TGFBI VEZT TCAF1 FLNC NR2F1 SH3BGRL3 CST3 TSPAN6 MIB1 TLE4 DDR2 YWHAE CRABP1 MN1 GPX4 ZMAT3 PAK2 PCBP2 HES6 SMAD1 LOXL1 HNRNPH1 ID2 PDS5B TPM1 HDAC2 HS6ST1 NUAK1 CELF1 NAA38 CORO2B ZC3H4 EFNA5 MYEF2 MEX3A ITGB3BP CBX5 OGFRL1 PDPN VCAN PDGFRB TCF3 ROMO1 GAL BLOC1S2 DSEL OST4 UQCRB SNCG FZD3 RBM8A CPE COL4A5 PLAGL1 SLIT2 DCTN4 UBE2L6 MXRA8 PAIP2 NOVA1 ZRANB2 FBLIM1 RBFOX2 LAMC1 FBXW11 TAX1BP1 PHF6 ANAPC13 SSR4 RSL24D1 BGN COL6A1 RERE PALLD MRC2 ITGA1 ZNF521 SMIM14 MARCKS AKAP12 COL1A2 AFAP1 TFPI AAK1 OCIAD2 GLIPR1 CNIH2 PHLDB2 IFT22 MRPS6 FAM133B COMMD6 GSE1 HOXB2 SRGAP3 CREB3L1 TFDP2 PCOLCE SLC1A3 SHROOM3 DUSP6 COL6A2 EFNB2 SLC5A3 SORBS2 PTPRA WEE1 SULF2 SLC38A2 RND2 SLC38A1 CENPV FILIP1L ENAH EIF3J RPS29 TEAD1 ACTN1 LUM ADAM17 C19orf81 CSRP2 GJA1 BZW1 TMEM158 SPATS2L ID1 SETBP1

Column: mmc7.xlsx-D_Venn_diagrams-Unnamed_1
Genes (598): ZNF423 PXDN RPL30 THY1 IRX3 COL4A2 ROR1 CALHM2 GFRA2 RPS2 TCEA3 HAS2 TNS1 PDGFRA SERPINB9 CKAP4 TPM1 IGFBP4 MFAP5 DDR2 MGLL ARHGAP29 AASS IRX1 IGDCC4 FAM171A1 CLIP3 TUSC3 SMARCD3 NFIX LDB2 KIF26B CBX1 SLC1A3 RCOR1 ITM2A UBTD2 PDZRN3 FILIP1L TRO ZNF286A FXYD6 RARG ADAMTS4 CPED1 FSTL1 TET1 BIN1 RPL35A BMP4 FOS KDELR2 RPS24 SON CXCL12 RPL7 DNM1 PLEKHG2 PHLDB2 CRABP2 BASP1 RPL10A GLI2 RPL24 TCF4 MORC4 NXN EFNA2 SETBP1 NKD1 CDC26 ADAM33 ASS1 ZNF503 ARHGAP44 EPM2AIP1 F2R FNBP1 SOX18 PRRX1 DOCK1 SP5 FBLN2 P3H3 HMGA2 LMAN1 OLFML2A RPS27 BCL11A RPL39 PEG10 EEF1A1 ZXDC ARHGEF26 BTG2 MMP2 PCSK9 SSPN PBX1 ITGA5 HMGCR LY6E SULF1 GAB1 IGSF10 TPBG MRC2 PCDH18 MDFI PUS7L PGM2L1 HOXB3 TMEM263 TRPS1 KANK4 ROBO1 IL6ST ALDH1L2 ADGRL2 TMEM158 MLLT11 FLNC RPS4X BEND5 ATAD5 FBN1 COL16A1 PVR TRA2A CTSK NRN1 PCSK5 MAGED1 RPL3 NKAIN4 PRICKLE1 MEIS2 COL1A1 TMEM45A ADAM22 PLAGL1 CUL7 COL5A2 ST8SIA2 ZNF704 RGMA SPON1 TCF3 PTPRD IGFBP3 AQP1 FUS TPST1 SQLE MDK LTBP4 PAPSS2 TNFAIP2 MVB12B NBEA TBX15 LIFR LPAR1 KDM5B TOB2 RPS3A ANGPTL2 BICC1 RPL13 RPL27A KLF5 FLRT2 C1QTNF2 DENND2A RARRES2 GADD45B RBMX DCLK1 TBX3 PNN GSTM2 C1R FRMD6 FAM43A SRSF7 MXRA8 TRIL CAMK1 GFRA1 CDON DHRS3 GAS1 ROBO2 MYH10 TSKU DIS3L COPG2 LUM RPS8 FBLN5 LPAR2 NID1 THBD LRP1 ZNF711 HOXB2 MEST FBN2 EPHB3 CDO1 FHL1 ARHGAP10 SCARF2 SNAI1 CNTFR FAP JAG1 MSH6 HILPDA ADCY3 MARCKS TACC2 RPL23 ITGA4 IL11RA RPL31 EFEMP2 EPB41L2 GPCPD1 DCHS1 EGFLAM ADGRL1 MAFB SCUBE3 LETM2 GTF2I GJA1 OLFML1 MMP14 LRIG1 LGALS1 CBLB TPM2 RPS3 SLIT3 FN1 COLEC12 TMEM132A ARL4C SRGAP3 TNFRSF19 COL12A1 CYYR1 HNRNPA1 SDE2 LUC7L TCF12 SEMA5A ZNF638 NRP1 SECTM1 FKBP7 NKD2 ARL4D MMP11 B3GALNT1 LRRN1 COL4A1 BCL11B ARAP1 PPP1R10 CRIP1 CXCL14 DSEL TIMP1 COL23A1 SERPINH1 FERMT2 S100A4 NFATC4 DUSP1 RPS9 TIMP3 RPS16 HMCN1 ZNF428 FZD2 CBX5 ANPEP OLFML3 SOX11 SOCS3 IDH2 ZNF827 RBP1 DLG1 RPL18 POSTN TMEM98 HTRA1 TNS3 SLIT2 OSTC NASP RPL6 TET2 AUTS2 RPL37 LOXL2 PSD3 PLK2 RPL32 NUCB2 CYBRD1 PPIC VIM PCOLCE SFRP1 CHD3 JUND MFAP2 TWIST1 MYO3B NELL2 ZNF445 KANSL1 NES TCF7L2 CDAN1 TNRC18 RPS19 TMEM132C HSP90B1 NOP58 RPS11 EFNA5 S1PR2 LAMA2 CD34 NTNG1 COL1A2 ATF4 MAP1A SIRT1 ZMYM4 RASL11B IGF2BP2 RPS23 PYCR1 TPT1 COL14A1 DACT3 COL5A1 ITGA8 CENPW CEP95 HS6ST1 SVIL THBS1 CNN2 SSRP1 ANKRD50 RBM12 PDE3A MSX1 EVA1B CHEK1 SERPING1 FNBP1L CACNA1G WIPF1 TUBB CLMP NOVA1 MZT2A TMTC3 MSANTD4 TLN2 SDC2 FARP1 PHLDB1 TRIM16 PID1 PEAR1 PDLIM2 MAP3K4 FLRT3 BRD2 MYL6B CISH THSD4 FGFR1 NYNRIN EMILIN1 ADAMTS1 HSPA12B RPL18A TEAD3 SF3B3 LTBP1 PALLD IRF1 RNF8 RPL36A KAT6B CENPV RASSF8 HSCB CXCR4 NFIA NOTCH3 EHMT1 MEGF6 HDAC9 CLDN11 EDNRA CREB3L1 ZNF22 COL6A1 ADGRV1 PXMP2 ANTXR1 ADAMTS9 GPX7 RAB31 SH3PXD2B RNF150 CNN3 DAAM2 ETS2 IRX2 LMO7 ACVRL1 SPRY1 OAF RUNX1T1 FBLN1 EHD2 PLXDC2 ARGLU1 ADAMTSL1 PTCH2 PMEPA1 RPS13 ID1 IQGAP2 OLA1 FOSB DCN TGFBI CLHC1 VCAN FMNL2 CASK SPON2 DLG5 INHBA GSTM1 HEG1 MSRB3 RGMB COL6A2 EVL RCN3 ZNF618 ID2 GAMT ZEB1 VPS13B PDGFRB NCAM1 DYRK2 VGLL3 GFPT1 COL6A3 GLT8D2 PGRMC1 RBFOX2 LRIG3 SLC1A5 IGFBP5 PTCH1 PRRX2 KLF4 IER2 ABL1 CMBL ZNF292 TSHZ3 SEC31A RPS20 MEX3A PFN2 ARHGEF17 FAT4 SERTAD4 ING5 CAMK1D COL3A1 RPL4 SACS EEPD1 RPL34 PTH1R FSTL3 RPL15 RBMS2 NREP NGFR CTDSPL2 FGFR2 NID2 YAP1 RNF24 TGFBR3 SMO DPY19L1 GXYLT2 GPC3 LDLR MAST4 ARHGAP28 ARNT CCND2 SH3PXD2A PTK7 RGS2 EEF1G SULF2 SPARC CD248 NAT9 SPRED1 RECK PPIL4 EBF1 TWSG1 HDAC7 FAM110B KIAA1217 MYL9 ATP2B1 AXL MAGI1 RPS14 FAM229B RNF157 EDC3 SEC24D RPL28 EDC4 ZFC3H1 JUNB EML4 N4BP2 ADGRA2 RAB8B RBMS3 RPS5 TLE3 CDH11 MCM6 EDEM3 LRRC17 PRKAR2B PTK2 FKBP10 RPL29 BGN PCDHGC3 TMEM119 P3H4 SDC1 GPC6 TCF7L1 ID3 EGR1 FKBP14 RPL23A FAT1 ZBTB8A LBH ADAM12 IER5 PDE7B ZNF532 MEF2A TPM4 SFRP2 RCN1 CCDC3 WNT5A ANTXR2 LAMB1 ACTN1 AAK1 CPXM1 GPX8

Column: mmc7.xlsx-D_Venn_diagrams-Unnamed_2
Genes (1576): ECI1 KLHL21 IMPDH2 KMT2C CSNK2A2 TAGLN2 CDC40 DMXL2 SF3A1 PIP5K1C TMOD1 THEM6 TF SSB CDV3 CBX3 WTIP NAF1 RBMS1 EP400 RBM7 LIG1 ZNRF2 PRICKLE1 SRRM2 SCLT1 RSBN1 CDC73 ARL13B AGRN ZEB1 PEX7 ARHGEF11 TRIM37 TNRC6C PARD3 ITGA6 PTPN4 IFNAR2 MED13 KLF6 UHRF2 CEBPD SLC44A1 SEC31A AKT1 BRD10 CST3 DHX36 BTBD3 ZMYM4 RAD21 KLF2 NOL7 PRKACB FNIP1 AMOTL2 ILF3 STMN1 BANF1 GNG7 CDC42BPA CTTNBP2NL RFC1 TIMP3 TRIM24 FSTL4 GNL3 SRSF3 NAA10 TET2 RIPK1 CSDE1 CGGBP1 CCT2 SFPQ RP9 PTPN2 EMP1 ZNF609 RPL34 MPRIP KNSTRN GLUL FBXO11 DUT CEBPZ CUEDC2 CDK11A EEIG1 FMNL2 B3GNT2 FAM120A ZNF451 PREX1 PURB NACA PDIA4 SPPL2A CDH2 R3HDM2 ZC3H15 PPP1R10 ERBB3 ZNF22 CLTC USP53 RPS11 NEDD4 AP1S2 TNKS2 CD47 CNTLN SPAG9 RPS13 CEP350 WDR82 MAP3K1 LARP7 SMG1 TMSB10 MCM3 GNL3L ATF2 TOP2B PHF12 JMY RANGRF OAZ1 UBA52 PHIP DIAPH1 ZNF367 MCL1 TMOD3 FMN1 RPA2 PRRC2B CLASP2 FBXO30 IPO8 KAT6B ATF1 TP53 MYO7A HNRNPH1 MCM5 AZIN1 TMEM107 PTBP3 SDC3 FOSB USP47 CFAP54 MYLK CAST SEMA3C LTN1 ARID4A CBFB ZCCHC14 JUNB CUL4B ACAP2 MARCKS FEM1B LNPEP NR4A1 CENPB PSMB8 PLEKHA3 PNRC1 PCM1 DDX10 LCORL CDC5L CEBPB DDX23 AQR PPP3CB OSBP FERMT2 PLEKHO1 ADNP AHCY SMAD2 ORC6 PATL1 ACTB HECA TRNT1 ATE1 COLGALT1 TRPS1 ZHX1 HIPK3 LBH CUL5 GPATCH8 EEF2 VPS54 CAND1 UBN2 DAB2IP RASA3 PNN DBNDD2 TPM3 CDC42BPB TLK2 ZBTB20 ASPH LMNA RPL27 DMXL1 GSR SAFB PPP1R2 RPL7 VPS13C PPP1R13B PTK2 DNMT1 DIP2B ASXL2 FNBP4 EIF3A RAB3GAP1 ZNF664 IPO5 AGGF1 FAM168A COPA WSB1 KDELR2 GLI3 S100A11 RPA3 IMP3 TIPIN ITGB1 RPL3 COQ10B FUOM WDR89 HADHA TERF1 JAK2 NICOL1 MEF2C ATP2B1 ABL2 KPNA4 UBE2M ADGRA3 MCTS1 HSPB1 TAP2 BRI3BP FAM3C GJC1 ADGRE5 ZBTB33 YTHDF1 DRAP1 ETS1 BRD4 MED13L XRN1 GKAP1 SMAD4 PHB1 CAMK1 PBX1 RFC4 CUL3 P4HB GEMIN5 DBF4 NUP62 PXDC1 GIGYF1 CIRBP PARP1 WASL AFF3 CDKN2AIP RPS5 PRRC2A SSBP2 CELF2 TCF4 SPC24 PAN3 MCM4 NUDC TMEM243 CA11 MTMR2 CAV2 ZC3H13 LAMA4 NAA50 RASSF1 RPS25 MYO9A KLF4 FCGRT RYBP ATXN2 RPS20 CLIC4 FRAT2 OTUD4 RAB12 PRKAR2A USP7 CLTB HAUS4 EZH2 SAV1 TAX1BP1 DYNC1LI2 SERBP1 AHI1 ATP11B NCOA2 GSK3B TJP2 HNRNPF PRPS2 MED1 BLOC1S1 ABHD14A IQGAP1 EPN2 BACH1 TRIP6 CDC42SE1 RPL32 HDIP1 RPS6KA3 NENF RAPH1 EML4 DPYSL2 PRIM1 DNAJB9 SETD2 ESYT2 FURIN ATP13A3 STRN3 GSTP1 AKAP11 RPL27A MDM4 CRIP1 THOP1 DHX15 DCUN1D1 ZNF516 HES1 SEMA5A TMED5 RPL35 MRPS5 AKT3 PPIG YWHAZ TRIM44 AXIN1 ARAP2 PLEKHM2 RPS7 HDLBP EIF2AK2 FUBP3 PRKD3 CSRP1 ANXA1 NR2C2 RALGAPA1 PHACTR2 GALNT1 XIAP RRP15 PROS1 DUSP16 HNRNPA3 PDS5A GMFB HAUS3 MRPL23 RPS28 ACTR2 PSME1 DCT HNRNPH3 GLCCI1 TPP2 SLC6A17 HSPA8 TANC2 LARP1 LIN7C SRSF2 REEP3 SUPT6H SMC4 NLN IER5 GPBP1 CSPG4 CDT1 CKB NUMA1 JUND CAMK2N1 VCL AGFG1 SMIM13 ZFP36L2 TP53BP2 CCDC88A MAP4K3 MTAP GBP4 AK3 HNRNPAB RBMX TUBB2B CD9 PRODH FKBP7 IDH2 PPIE NOC2L SMARCD1 ARHGEF2 ASXL1 ACSL4 DIDO1 ARHGAP29 TAP1 EMP2 TSPO KANSL1 ENG NUP214 VWA5A TAB2 NFKBIA GNB4 PHACTR4 HIPK1 BRD3 PMP22 HELLS GALNT2 LYST EP300 SETX CDKN2C NAB2 AKAP13 PURA MTMR3 SLC16A1 NFIA LATS1 GNA12 RPS6 PPFIBP1 FDX1 SRSF7 PPP2CB PPID DYRK1A HCFC1 UBALD2 EIF4B HAT1 C5orf24 SNRNP200 FXR1 RSL24D1 SNRPD1 LASP1 SMAGP RLIM CAMSAP2 CRK CYFIP1 SPIRE1 RGL1 WDR46 PPM1D RPL13 PDE4B SUPT3H AFTPH ZBTB10 EIF3E PIANP YES1 ABCE1 FCHO2 JUN SLC50A1 ASAP2 GDPD1 POLDIP3 ZFAND5 DENND6A VPS8 SMG7 ROCK2 ZFP36 PHF13 IRGM MT1G PAX3 DKC1 CPSF6 TJP1 RPL18 RPS9 TRIP12 POLR2A CELF1 DNAJC21 WEE1 OPA1 PDCD4 MSL2 CEP170 ANAPC1 RAP2C RPS4X LUC7L3 CRLS1 TCF3 NCOR2 HMGN5 RERE ZBTB44 ZFP36L1 BLTP2 ATRX TOMM7 TOP2A FNDC3B MAK16 PRP4K INF2 JARID2 MBD6 YY1 SH3BGRL GMPS PPP2R3A B4GALT1 KIF13B RPL14 CPNE3 CNOT1 KBTBD2 ACTG1 KDM6A CENPW PIM1 RIC1 PPP1R12C LGALS3 UBR5 NOLC1 ARHGAP21 SHISA2 PTEN NBEAL1 BCL2 UGGT1 SSR3 ACOT1 SF3B1 HDDC3 APPBP2 KLF9 DDX6 DNAJC2 CDH19 HNRNPDL SMNDC1 NT5DC2 DCPS UBXN7 ANXA11 SLC39A10 NFX1 ELF1 IFRD1 STAG1 SLC25A36 LPGAT1 DDX21 GNB1 USP19 SYTL2 SLC27A1 CTCF BDP1 CDH1 OLFM1 ANXA5 PMEPA1 MBNL2 ZCCHC8 AFF4 TANC1 COL5A3 LARP1B CDKN1B RPS15 KIF2A PBX3 PPP2R5C MET CHD1 EIF2S3 WWTR1 C6orf62 UBE2H SLC6A6 GABPB2 CLDN10 NOP58 HNRNPC NR1D2 WDR26 TARDBP CNOT6L SNX9 MRPL9 RPL37 UBE2E3 ATRN BRWD3 RPL37A HSPA1A NDUFAF2 ZBTB35 SUCLG2 ISG15 ZFP91 ADGRG1 ARK2N RSF1 ITGB3BP LATS2 RRBP1 CDK2AP1 RPL18A PIK3CB SIK3 SHC1 USP37 NBN FAM76B CUL1 CTNNB1 TCAF1 SLC39A14 FNBP1L CPD UPF1 TYMS API5 CSRNP1 PCBP2 PRRC2C NEO1 RPS23 KAT2B SMARCA2 ARID5B PRKG2 RPL31 CREBRF CCDC186 MIB1 RAPGEF2 BAIAP2 CHKA RPL29 SGK1 IGF2R ELF2 FAM168B MRPS6 TXLNA PDPN GPBP1L1 BIRC6 HECTD1 BRD1 NOP14 EGR1 ZFYVE9 S100A6 OLA1 AP1G1 HSPA5 PCF11 ABCA1 ZNF326 FOXJ3 LBR IER2 CHD6 CCND1 MAPK6 AHCYL1 KLF5 TIMM21 PPP2R2A USP34 ARHGEF12 HIRIP3 SMC2 APPL1 IGF1R OTUD1 PPP6R1 CREB1 BASP1 SERTAD2 ZBTB7A KDM3A UGCG MAP3K2 BMP2K EEF1E1 SLK PTBP2 RNF19A SRCAP TGFBR1 ACTN4 MEX3D ITPRIPL2 LTBR R3HDM1 EEF1B2 NMI RPL35A AEBP2 MARK3 PTPN14 VGLL4 RMND5A NIPBL PAPSS1 SKI ZC3H12C MAN2A1 LRCH3 APOE CSE1L DDX17 QKI KMT2E IRF2BPL MGAT5 ZNF704 CSNK1A1 KHSRP RPL6 PHGDH NUP153 NR3C1 TAF15 SCAF11 SLC43A3 STEAP3 TSC22D2 SERPINE2 SMC6 FLNA DST SMARCA5 FOXK2 CKS1B MYBBP1A PSMB10 RC3H2 FMR1 HSP90AB1 CLIC1 MCM7 GTPBP4 THOC2 GMNN ADAM10 CRYAB FNIP2 BCL7C NFIC EIF3J AIG1 NCAPD3 CHD4 KMT2B RPL38 MSN ACIN1 RRM1 GIT1 HP1BP3 MOB1A GAS1 CCNL1 SYAP1 DHX38 SPTBN1 HEXIM1 HNRNPU ANP32E SRRM1 UBE2S LRRC58 PKN2 ARIH1 BTF3L4 DOCK1 SUZ12 RBM39 ANKRD28 CANX REPS1 NSD1 MBTD1 LURAP1L ALG10B PDS5B USP10 TRMT1 HLA-E ZNF638 HSD17B11 AHCTF1 PREX2 CLINT1 EXOSC8 NCALD CYP2D6 STAG2 DDX27 MYEF2 CLUH ETF1 RFC3 SMARCC2 SCAF8 CHD9 FBLN5 SETSIP CPEB4 NUDCD3 ACVR2A PBRM1 PRELP CUTC GTF2I SSH2 CRTAP TIMMDC1 SLC7A1 MBD2 USP8 MACF1 MYO1C ORC2 KDM1A YBX3 ANKRD17 TRAPPC10 PTPRJ SRSF10 SAP30L RPL39 GADD45B PARVA HAPSTR1 MEPCE BMPR2 CDC14A ASH1L FOXO3 U2SURP ABI1 MAML3 TFAP2A ARID1B DMWD RND3 PAICS CHD7 MECP2 NFATC3 UBTF NASP KDM5A DOCK5 USP9X DOT1L BMS1 SCAMP2 TGIF1 DDX46 SORT1 PCBP1 FBL GPC1 SAMD4B SP1 MYADM RPL23 NFE2L1 LARP4 LMNB1 AXIN2 DNAJC9 RPRD2 ZC3H18 RPS29 ATL2 EMD FBXW7 RNF20 DHX9 RAPGEF6 OAT GGH UTRN PUM1 RBM3 FLRT3 LAMC1 GPX3 HMCN1 CYLD IFI30 HUWE1 LGALSL JAG1 DTD1 INO80 RICTOR HNRNPR PPM1A CNOT6 CREBZF GNAI2 OCRL RPS2 GNA13 ROCK1 RFX7 KAT6A MBNL1 SCAF4 GLS SOD1 CHD8 SDC4 WDR75 TNIK IGSF3 PRPF39 SFXN1 PLEC DOCK7 SIVA1 USP14 SPTY2D1 TOB1 ZRANB1 BAZ1B RCC2 ST3GAL6 SFSWAP SAMHD1 SPPL3 PIK3CA RCOR1 RNF38 DHX40 SNX10 NSMCE4A NUP133 PAIP1 GXYLT1 RPS26 PTBP1 STAT1 CERK THRA UBC RAB21 KDM2A PCOLCE2 SERPINB1 RBM15 EIF3CL ATF7IP MOB1B TNPO1 STAT5B MRPS28 ACSL3 RNF168 SVIL KIT BCLAF1 PRDX2 TOB2 TEAD1 RBL2 UBR4 SAMD5 ARID4B ZC3HAV1 ABI2 BRD2 SETDB1 REXO2 TOR1AIP1 KLHL9 RPS8 RAD54L2 AKIRIN2 KPNA3 SON CAPRIN1 TLK1 URI1 CCDC34 B4GALT5 NFKB1 RAB8B MYO1E CTDSPL2 MAP7D1 EPC1 RUNX3 RIF1 BLTP1 UBE2Q1 IL6ST MEX3C TCF12 ANKHD1 PDLIM1 PPAT TMEM131 MCMBP ACER3 DUSP11 MSH2 ATN1 HNRNPA1 TCEA1 NFIB GPATCH4 NCOR1 NSA2 MAP4 KLF7 GINS2 COL16A1 ANO6 ZEB2 EPB41L2 COBLL1 ZSCAN26 PIEZO1 WNK1 ALDH2 CLK1 HSP90B1 RNF19B AVEN MYCBP2 WDR83OS FAU ZNF280D LPIN1 EID1 CEP83 MYH9 WAC HIVEP2 CDK19 REV3L CPNE8 MEGF10 RPL8 USP22 ZRSR2 TAOK1 ZMIZ1 TBC1D15 CKS2 FUBP1 EEF1D SPEN ARHGAP12 BTBD7 MYO10 EIF2A SEC63 CDYL CDH3 IWS1 RNF103 RFTN1 IFT57 RANBP2 RNF216 CD82 CD302 EPB41L3 NEK6 HMGB2 MAFK RHOA ZNF608 AP2A2 ARCN1 IRS2 MEAF6 PHC2 UBB GATAD2B NUCB2 ATF4 PLAGL1 YEATS4 TNKS PTP4A2 DIS3 SFR1 ITCH RPLP1 FSCN1 PRPF8 DIP2C CIC CTDSP2 EPC2 DNAJB4 SEC24B SLC25A28 UFL1 SOCS3 SPRY2 FAM13B SMARCC1 CHD2 SMC3 CEP290 CUEDC1 RPL26 ABCF1 JAK1 AUTS2 KMT2D SRGAP2C SRSF4 SSBP3 NADK2 EIF1 MED30 RBPJ IER3 ATF6 SRRT DPH6 NFAT5 RPL24 USP24 RRM2B IL1RAP NUCLEOLIN USP6NL MEF2A SRSF11 UTP14A NCK2 CREBBP RNASEH2A RNF149 DUSP10 CD44 NSUN2 NFIX PDZD8 COMT SOX6 HNRNPL EHMT2 ITM2B ANKRD11 GADD45A PPP1R15A SNRPE NAA15 POLR2B TFAM ATP2A2 PSME4 ICA1 FUS CCNG2 SGCB KMT2A CENPQ ARFGEF1 RBBP4 TPM1 DAAM1 ATG2A TLN1 PAXBP1 CMSS1 RNASEH2C MTIF2 FOXD3 CRTC3 INO80D ZNF652 EFEMP2 TRAK2 MAPT SF1 RPS16 PWWP2A PDE3A HTT NDRG1 N4BP1 SLC38A2 B2M YTHDC1 PHF3 APC CCDC50 MRPL52 PPARGC1A THRAP3 HYOU1 RASA1 RNASE4 TSHZ1 BPTF MAP3K4 KHDRBS1 IPO7 SMG6 ARID2 SSRP1 MED12 FCHSD2 NEK7 ELK4 PTCH1 ZMYM2 PYGL BTF3 VDAC2 NUFIP2 ATM PPP4R3A CD2AP YLPM1 RBFOX2 ANKRD50 LDB2 GJB2 PPIC HNRNPD INTS6 ANKRD40 MIDN DAG1 KANSL1L ALCAM MATR3 SUPT16H PUSL1 PUM2 SYNRG VEGFC RNF144A DDX5 SLC5A3 IRAK1 PHLPP1 SPRED1 DYNC1H1 SLC29A1 ULK4 GLG1 EMB RC3H1 POLA1 CITED2 PSMB9 RAB13 POSTN SASH1 RPS19 ANXA4 CRIP2 BST2 PCGF5 TRAP1 NOL11 MAP4K4 ARL5A UBR3 TMEM259 EIF4ENIF1 AARSD1 GTF2A1 AHNAK2 RPS27 MTA1 FOXN2 WSCD1 ARL8B TCF7L2 CENPV DNTTIP2 LEMD2 ANKRD10 MFGE8 CENPM GAR1 MDFIC METTL1 PARG LRRFIP1 RAD50 NAB1 TIMP2 HNRNPK HDGF DNPH1 MAN2A2 GABPA UBA2 YPEL2 TOPBP1 ENC1 ITGA9 DEK AGPS MYO1B ANKRD13C HS2ST1 CALU ZCCHC7 FAM193A ARGLU1 RPL10A RPL15 VCPIP1 ZMYND11 SENP6 CAB39 RB1 PPFIA1 RYK SBF2 POM121 SP3 PDE1C UCP2 RARA RPS24 TAF5 ZBTB11 CDC27 CDK13 MED14 PRDM2 PCNT ACTR3 TBC1D1 TRIM33 PHF20 KDM6B ILF2 BTG2 TCERG1 PPP1R15B RPL22 CAPG SOX4 ATF3 KCTD12 MCM6 TAF1 TNRC18 RBBP6 FYTTD1 FILIP1L HNRNPA2B1 DHRS7 MMGT1 TRIM63 ACBD3 TTC28 C1GALT1 RSBN1L CTNND1 DPY19L1 ZYX PSIP1 SAT1 ANKRD29 TIPARP VMP1 PTGES3 TXNIP ETV6 SMCO4 ISOC1 MXI1 SERTAD1 TAF10 EIF3H MGA IRF2 ADAMTS1 VIM HEBP1 VEZF1 TMX3 LRCH1 DSTYK RGMB NUP54 CBX5 AHR TRPM7 NOTCH2 FTH1 ABCG1 TPT1 LENG8 CCDC117 TRAPPC8 HMGB3 SRP72 GALK1 ATL3 CKAP5 SENP7 SNRPF NOTCH1 LUC7L USP25 HNRNPA0 NUP98 KRT10 SYNE2 ZFR XPO1 FBXL3 NUCKS1 USP1 HIF1A ABHD17C VAMP5 EHMT1 SLC39A1 TLE4 XRN2 RPL30 JMJD1C MIER1 PADI2 RB1CC1 VEGFB LGALS1 LIX1L UBE2R2 DPP9 RPL19 CTDSPL RPL12 DDX3X ZFHX3 WAPL BIRC5 BMPR1A TCOF1 RPS3 RBM4B SRPK1 PAQR6 HTATSF1 ATXN2L RPS21 ERF AKAP8 AHNAK SMC1A RBM25 PIM3 EEF1A1 ZNF106 IGBP1 RBM26 PLXNC1 KIF1B RBM33 CSRP2 STOX2 SUSD6 PPP2R5A TFDP1 SPATS2 HNRNPUL1 CERS4 IRF2BP2 NDST1 UBE4A ZNF644 CYBA KLF11 GAB1 ECH1 MEF2D COL12A1 ZNF281 KCMF1 GPX7 HSP90AA1 CASP8AP2 PICALM SULF2 QSER1 CORO1B NAV1 BRD8 PELI1 ZFC3H1 RPL28 MID2 RPS3A ART3 SPTAN1 ZDHHC5 NAP1L1 ING3 CA14 SMURF2 USP50 PAK2 CNRIP1 HSPA2 LARS2

Column: mmc7.xlsx-D_Venn_diagrams-Unnamed_4
Genes (798): TMEM208 BCAN BACE2 PHLDA1 MTAP NANS PHF19 BIK SPCS1 RPS6KA2 GALE TNFRSF14 MTCH1 NRP2 ST3GAL4 LMAN2 MRPL37 ARPC2 ETHE1 NAPRT SOAT1 SLC25A39 SERPINF1 GGCT MRPS12 TACC1 CAP1 SNX10 UBXN1 COMT UBC SLC29A1 LMNA ZNF704 SDHB SSB BRI3 RGS14 STAM TECR ANKRD44 XRCC5 CBR1 COMMD7 ADGRG1 TBC1D16 ARMCX1 SLC24A5 TRADD MRPS30 SLC25A3 FASTKD4 UBL3 LDHB IRF4 AURKAIP1 MPDU1 RPS3 CTSD ERP29 ATP6AP1 HEXB ITPA TAGLN2 SLC35B2 ATP6V1B2 KIAA0930 NDUFA8 CD44 GPM6B MRPS16 MPST MAGED2 GCSH EEF1G TFAP2A NDUFA10 SDF2L1 SLC1A4 EIF4B SGK1 COX4I1 HPS1 RPL36AL NDUFS2 GMPR CHCHD10 RAD23A GPR137B SLC7A5 BCHE ATOX1 PLSCR1 SLC7A8 PMEL ACSL3 OSBPL1A TNFSF12 TRAK2 PA2G4 SPCS2 TMEM147 ZCCHC17 CLTA GPNMB WDR45 SIGMAR1 TMC6 ESRP1 INSC CDH3 AKT1 RNH1 RPL19 VEGFB IMP4 SDHC TYR ANXA11 RAB38 SSH2 LYST HMG20B PIGH MACROD1 TIGAR MYH10 NTAN1 AIF1L ZC3H13 SCD PSMB7 HSPA8 SERPINB1 COA6 SAMM50 CRELD2 HSPA1A TMCC2 TRIP6 TAOK3 EEF1D SLC25A13 DDRGK1 ITGB1BP1 CCT5 NDUFS7 PARP1 MCC SPP1 CACYBP MSRB2 NME1 GDF15 PGP PAG1 TUFM ECM1 SLC25A4 FASN UQCRFS1 STXBP1 EIF4A1 EMC3 ATM NCK2 EDNRB MDH1 ZFAND5 GTF3A ATP7A BLVRB PDXDC1 ACSL1 SRM STIP1 ABCC2 DAB2 HMGN3 EIF3H CLTB MLEC AHCY SH3PXD2A ABRACL ILKAP AGTRAP RAB9A OSTM1 GRN TXN2 VPS29 FBXO7 EXOSC7 MEGF9 CHORDC1 OAT SASH1 SSU72 ISOC2 FDPS CHCHD6 CYGB MIEN1 DYNC1H1 DCPS NDUFAB1 EBNA1BP2 SLC35D2 TTYH2 ACAT1 EFHD2 ATP6V1C1 IMP3 ETS1 CFAP97 LAMTOR1 TRIM2 TMED3 SORT1 MFSD12 MRPL18 CERS4 SYNE2 RPS16 ANP32B CKS2 PPA1 RNPEPL1 TIMP2 NFKBIA GLA MLX RPS4X MRPL35 ZNF24 SLC67A1 NOP10 CCT3 POLR1D EIF3M HMOX2 SCO2 SOX5 BHLHE41 PSAP FMN1 CD9 COPE GSN TAF9 MTHFS SORD VPS26A CHCHD3 CCND1 NIT2 PYGL STXBP6 JOSD2 RHOQ LAP3 TUBB4B ST3GAL6 M6PR RPS6 ADARB1 ZNF106 LINGO1 TUBA1C S100B MTCH2 CDC37 CABLES1 IMPDH2 BCAP29 OSBPL9 NDUFS3 FBXW5 YBX1 ATP6V0D1 KLF6 LONRF1 SLC39A6 CDK4 CARS2 ALX1 COMMD4 HADHA CD81 ATP6V1F METTL23 MBP ANXA4 MAP3K11 RABL6 POR XPNPEP1 ITPK1 RNF13 ARPC3 TBX2 ALDH9A1 PARVB RPS19BP1 ANKRD28 APRT LPCAT2 SOX6 PLP1 MYC ARL6IP5 CLIC1 MANF KIT CDK2 ADD3 PPIF NUDC SPON2 CDKN3 PIR PSMG1 BCAS3 CD63 RAB27A ATP1B3 MRPS26 MPV17 ALDH2 CLEC11A ALG3 AK2 TRABD SLC18B1 RRAGD ADISSP AGPAT2 LRPAP1 ALG5 IDH3G RAB33A GRHPR EPS8 COPRS NEDD4L RAB14 CHCHD2 CHPT1 PIM3 PLXNC1 SOX10 GALM GHITM EIF3D ABHD17A ASAH1 PPP1CA TKT FAH MRPL34 TIMM13 AMDHD2 EVA1A GLMP SUCLG1 OSTF1 NDUFB5 BSG EEF1B2 MRPL38 SURF4 SETDB2 SPTBN1 PRELID1 EIF3I MRPS7 HSPB1 ATP2A2 CHD1 VDAC2 GALNT3 NR4A1 EMP1 DTD1 QPCT ATP6V0C IL17D MRPL27 LY6E RGS10 WDR1 QDPR SLC23A2 MRPS2 SF3B2 SMS HSPA5 TYRP1 SBDS PHGDH DUSP23 LYPLA1 DNAJC3 TWF2 NFIC AUP1 GAPDH CAPN1 CCDC43 PLP2 GIPC1 PWP1 DBI FNIP2 NDUFV1 RBBP7 GPR143 SNX3 DERA CTSZ CD59 ACAT2 PSMB5 SOD1 CYP51A1 NEU1 SYNGR1 CCT7 CIB1 MYO9B GNPDA1 CNBP SOCS6 AIP MGST1 SDHD RAB5C CD109 AIFM1 CCNDBP1 TMBIM6 NPL HSPA9 PLEKHA5 SDHA PRKCB CISD3 MTFP1 YWHAB PARK7 MRPS15 ATP6V1D C11orf24 IL6R MCUR1 SEMA6A MITF TOMM6 MPC1 SNCA FABP5 PDCD6 METTL9 SPTSSA ZEB2 BTF3 BNIP3 REEP5 PSMD8 PSEN2 SFT2D1 CITED1 LAMTOR5 TOMM7 TRIM63 BAMBI PDE10A MYO10 UCK1 NCS1 PFN1 HM13 ENO1 PHYH DUT SEC11A ACOT7 INPP4B ATP6V0A1 RTTN EIF1 MRPL12 NBL1 UPP1 RAB5B RASSF3 BCAP31 RAC1 COMTD1 TMEM179B HDDC2 LRRFIP1 SAT1 TFAP2B MMP17 POPDC3 MXI1 CD320 SRI MET POLE4 HEXA TOMM20 VAMP8 NQO1 RER1 MLXIP LAPTM4B STX3 MRPS24 ACP5 USF2 ATP6V1G1 CTSB PINX1 MYO1D TSPAN10 CRTAP GNB4 PSMB4 PFKP SLC16A6 GRPEL1 HLA-E SLC25A5 BBS5 CLPP STX7 DPP4 MRPS5 RPL15 HAGHL ABHD12 ADIPOR2 IMPA2 CTSC ARHGDIA TBC1D7 CYCS PAX3 TOMM40 CYBA CYB5R1 NEK6 GSTP1 B3GAT3 COX5A USP53 CELF2 TMEM33 VAT1 ANKRD39 RASSF8 EI24 MTDH ABL2 EEF2 DNASE2 LYSET CBR3 NAGLU SRPX RPL22L1 RCC2 FOXD3 MGAT4B ACTG1 BOD1L1 GNPTAB TEX264 TXNL4A LITAF MICAL1 FAM89A NDUFV2 SLC75A1 ORAI1 ATP1A1 SNX9 PSMB2 MEF2C P2RX4 FKBP1A TSPAN4 CLN6 PLXNA1 JAGN1 HSP90AA1 MYDGF PBDC1 MRPL41 ANXA6 PEPD ZNF706 AVPI1 MYO5A S100A10 TRAPPC2L RNASEK NME2 TIMP3 PCMT1 HADHB WDFY1 SRD5A3 ATP6V0B SERPINB6 NIFK LXN NUDT4 UGCG DPP7 DNAJC15 CYC1 LTBR EIF4G1 GSTK1 HPCAL1 PPFIBP1 EMC7 SQLE MID1IP1 BLVRA EIF3A ERBB3 C21orf91 EIF3L THEM4 GYPC CSTB RUNX3 ELF1 VAMP3 DCT PKM MRPL32 UQCRC2 MAD2L1BP ZBTB24 MLANA UAP1L1 AP1S1 SKIC8 PHB2 HTR2B LIMD2 HNRNPF EEA1 PHB1 EXOSC4 HEBP1 SQSTM1 RPL3 PUF60 DNAJC1 MDH2 ARHGAP18 LPGAT1 ELOVL1 MED15 MPG NOP16 MAP2K2 MGST3 SNRPB CTSH PTGES2 DSTYK FH PSMD9 ETFA TBC1D14 PSMA7 GAS7 NME4 PDIA6 UBE2S RPP25 SMYD2 EMP3 SERPINE2 BFAR FXYD3 GALK1 SLC3A2 ARPC1B FKBP1B GTF3C6 TPI1 MCAM OCA2 GSTO1 GNG10 CLN3 CYP27A1 SPNS1 RHOA CRYL1 SLC43A3 CTSA BOLA3 ACO2 SLC25A33 SDCBP RPL29 EBP GUK1 RPL4 EIF3K NDUFA9 CYSTM1 C1QBP CALM1 LTAP1 AGPAT1 MRPL44 ANXA5 TALDO1 RPS5 TMEM87A TMEM220 RAB7A TSPO IGSF8 SCARB1 TUBB4A ARID5B HTATIP2 TYMS TRPV2 UBE2M SLC6A15 ENDOD1 DHRS7 MRPL40 ATP6V0E1 PAQR8 PGAM1 MIMS2 FASTK C19orf12 RSL1D1 DNPH1 WIPI1 ARF6 NSG1 LGALS3 WASF2 PRDX4 SEC11C MRPS25 HSP90AB1 MRPS28 ADI1 PDE6D P2RX7 PLOD3 AP1S2 HPS4 CA8 CLCN7 PHACTR1 DESI1 CCT6A TMX2 FAM53B EPS15 ARMC9 POLR2E ARPC1A HACD1 CNPY2 PYURF C10orf90 CORO1B CCT8 TRIB2 EGFL8 MAZ TRPM1 CDH19 MLPH MRPS34 ORAI3 S100A1 MRPL15 TTYH3
